Source: Rummagene, which extracts columns of genes from supplementary tables. Genes are given as human symbols even where the study used another organism, and not in the table's order.

Genes (5): C4A, C7, C2, C3, C5
Column: v1.xml-Table_1-Level

Paper: PMC9109877
